Paper: PMC11190381
Source: Rummagene, which extracts columns of genes from supplementary tables. Genes are given as human symbols even where the study used another organism, and not in the table's order.

Column: Data_Sheet_1.PDF-1-Degree
Genes (10): UBC HSP90AB1 CTNNB1 EFTUD2 NEDD8 HNRNPA1 UBB HDAC1 HSP90AA1 RPLP0

Column: Data_Sheet_1.PDF-1-DMNC
Genes (10): MRPL34 MRPL28 UBC CCDC47 UBB NEDD8 COX7B HSP90AB1 RPLP0 HTATIP2

Column: Data_Sheet_1.PDF-1-EcCentricity
Genes (10): CAT UBB BID RPLP0 GRB2 HSP90AB1 GSK3B NEDD8 ACTN4 UBC

Column: Data_Sheet_1.PDF-1-Radiality
Genes (9): RPSA HDAC1 CTNNB1 NEDD8 RPLP0 HSP90AB1 HSP90AA1 UBC UBB

Column: Data_Sheet_1.PDF-1-Stress
Genes (9): CTNNB1 HSP90AA1 NEDD8 UBC HDAC1 PKM UBB HSP90AB1 RPLP0
